Paper: PMC7429953
Source: Rummagene, which extracts columns of genes from supplementary tables. Genes are given as human symbols even where the study used another organism, and not in the table's order.

Column: 41408_2020_349_MOESM1_ESM.docx-3-Unnamed_0; 41408_2020_349_MOESM1_ESM.docx-3-Univariate_analysis
Caption: studies and transcriptome sequencing analysis. Clinical features of these patients are shown in Table **S1**  Supplementary information
Genes (8): PTPN11, TET2, SRSF2, SF3B1, TP53, U2AF1, SETBP1, NRAS

Column: 41408_2020_Article_349.nxml--Variables
Caption: median OS of patients with lower ARC was 14 months (95% confidence interval [CI], 1**2**)  Univariate and multivariate analysis of overall survival in the total cohortHRAge ≥60 yearsIPSS-R higher-risk groupARC < 20 × 109/LU2AF1SF3B1SRSF2TET2SETBP1TP53NRASPTPN11
Genes (9): TP53, TET2, SRSF2, SF3B1, NRAS, PTPN11, SETBP1, HR, U2AF1
